Paper: PMC12651592
Source: Rummagene, which extracts columns of genes from supplementary tables. Genes are given as human symbols even where the study used another organism, and not in the table's order.

Column: cancers-17-03663.nxml-Table_2-Gene_Chi-Squared
Genes (30): RBM10, FGF3, GLI3, POT1, STAT3, CREBBP, BORCS8-MEF2B, PARP1, MYC, CBL, CYLD, AURKA, FGFR4, PIK3C2B, PMS1, PRPF40B, FAT1, BRAF, CALR, HRAS, FOXA1, ARID1B, SETD2, MAPK7, CHEK1, PPM1D, NTRK2, EXT1, KDM6A, PIK3CB

Column: cancers-17-03663.nxml-Table_3-Gene
Genes (6): FLT4, PIK3CA, MYC, TP53, KDR, KMT2D
